Paper: PMC7387970
Source: Rummagene, which extracts columns of genes from supplementary tables. Genes are given as human symbols even where the study used another organism, and not in the table's order.

Column: JIR2020-1826587.nxml--Abbreviation_of_transcription_factors
Caption: either support or oppose the differentiation and function of Tfh cells have been identified (**Table 1**)  Transcription factors in the differentiation of Tfh cellsBcl6Blimp-1ATF-3c-MafBatfIRF4IRF8STAT1STAT3STAT4STAT5T-betTCF-1LEF-1TOX2Ascl2Bach2FOXO1FOXP1KLF2
Genes (11): IRF4, FOXO1, STAT1, STAT3, LEF1, FOXP1, KLF2, IRF8, TOX2, STAT4, TBX21
